Paper: PMC6415938
Source: Rummagene, which extracts columns of genes from supplementary tables. Genes are given as human symbols even where the study used another organism, and not in the table's order.

Column: elife-42670-supp1.docx-1-P2_receptors_targeted
Caption: peritonitis but were not detected in patients without signs of intra-abdominal infection (Figure 2A–C, **Supplementary file 1A**)  Anti-mouse antibodies used for Time-of-Flight Mass Cytometry.(A) Diagnosis of human patients included in the study. (B) P2 receptors antagonists. (C) Visceral Surgery Murine Sepsis Score Sheet. (D) Anti-mouse antibodies used for flow cytometry (E) Anti-human antibodies used for flow cytometry (F) Anti-mouse antibodies used for Time-of-Flight Mass Cytometry
Genes (6): P2RX3, P2RX4, P2RX7, P2RY1, P2RY2, P2RY6

Column: elife-42670-supp1.docx-4-Target
Genes (7): CD14, CD163, CD19, CD86, CEACAM8, NCAM1, PTPRC

Column: elife-42670-supp1.docx-5-Target
Genes (14): CCR6, CD19, CD274, CD4, CD40, CD80, CD86, CD93, CSF1R, CX3CR1, FCGR1A, KLRB1, MRC1, PTPRC
